Paper: PMC11499415
Source: Rummagene, which extracts columns of genes from supplementary tables. Genes are given as human symbols even where the study used another organism, and not in the table's order.

Column: 13346_2024_Article_1534.nxml-Table_2-Formula
Genes (7): F10, F9, F5, F7, F8, ATP5PF, F3
